Paper: PMC10744380
Source: Rummagene, which extracts columns of genes from supplementary tables. Genes are given as human symbols even where the study used another organism, and not in the table's order.

Column: jpm-13-01691.nxml--Gene_Name
Caption: The combination of SPG7, ADRB1, SMCO4, PHF1, and PSMG1 NPC proteins (**Table 4**)  Potential proteomic markers of breast cancer in the composition of circulating NPCs in bloodPHF1ADRB1PSMG1SMCO4SPG7
Genes (5): SPG7, SMCO4, PHF1, PSMG1, ADRB1
